Source: Rummagene, which extracts columns of genes from supplementary tables. Genes are given as human symbols even where the study used another organism, and not in the table's order.

Genes (13): CCL3 CLMP CNTN1 ENO2 ERBB4 GFRA1 HGF IGSF3 NOTCH3 RGMA TNR TPP1 VEGFD
Column: fnagi-14-876826.nxml--AppNL_G_F
Caption: all affected proteins, as well as effect sizes and other parameters are summarized in **Table 2**  Impact of the AD-like genotype and HHCys on proteins that were found to be significantly up- or downregulated in the Olink proteomics analysis; effect size was calculated as |r| = z/√NProteinCCL2CXCL9DLL1EDA2REPCAMFASFSTL3GFRA1IGSF3IL1aIL23RLGMNMATN2S100A4TGFBR3TNFRSF11BTNFRSF12ATPP1VSIG2WISP1ACVRL1DLK1

Genes (21): ACVRL1 CCL2 CCN4 CXCL9 DLK1 DLL1 EDA2R EPCAM FAS FSTL3 GFRA1 IGSF3 IL23R LGMN MATN2 S100A4 TGFBR3 TNFRSF11B TNFRSF12A TPP1 VSIG2
Column: fnagi-14-876826.nxml--Unnamed_6

Paper: PMC9094364
